Paper: PMC10777066 (part 4 of 6)
Source: Rummagene, which extracts columns of genes from supplementary tables. Genes are given as human symbols even where the study used another organism, and not in the table's order.

Column: mmc4.xlsx-all_markers-Unnamed_4
Caption: The marker genes that were used to define the cell types are listed in **Data S3**  Data S3. The marker genes that were used to define the cell types in deconvolution analysis
Genes (869): AAK1 ABCC5 ABHD2 ABLIM1 ACACB ACADM ACADVL ACAT1 ACO2 ACOT11 ACOT9 ACOX3 ACSS1 ACSS2 ACSS3 ACTA1 ACTB ACTC1 ACTG1 ACTN2 ACTN4 ACTR3B ACYP2 ADAM19 ADAM23 ADAM9 ADAMTS7 ADCY5 ADGRA3 ADGRL2 ADHFE1 ADK ADPRHL1 ADRA1A AFG3L2 AGBL4 AGL AIG1 AKAP1 AKAP13 AKAP6 ALDH1L1 ALPK2 ALPK3 AMD1 ANK1 ANK2 ANK3 ANKH ANKRD1 ANKRD17 ANKRD2 ANKRD23 ANKRD9 ANO5 AOPEP AP1S2 AQP7 AR ARFGAP2 ARHGAP23 ARHGAP5 ARHGEF10L ARHGEF12 ARHGEF9 ARID5A ARIH2 ARMH3 ARVCF ASAH1 ASB10 ASB15 ASB18 ASB2 ASPH ATF7IP2 ATP11A ATP11B ATP13A3 ATP1A2 ATP1B1 ATP2A2 ATP2B4 ATP2C1 ATP5F1A ATP5F1B ATP5F1C ATP5MG ATP6V1F ATP8A1 ATXN1 B3GALNT2 B3GLCT B4GALNT3 BCAP29 BCL11A BCL2L13 BCL9 BCO2 BLTP3A BMPR1A BSG BTRC BZW2 C10orf71 C14orf180 C19orf18 C5AR1 CACNA1C CACNA2D1 CACNA2D3 CACNB2 CADM1 CADPS CALD1 CAMK2B CAMK2D CAND2 CAP2 CAPZA2 CASQ2 CASZ1 CAV1 CAV2 CAVIN4 CBLB CCDC107 CCDC141 CCDC69 CCDC93 CCDC9B CCSER1 CCSER2 CDC37L1 CDC42EP3 CDH13 CDH2 CDIN1 CDK18 CDKL5 CEACAM19 CEP85 CERS4 CERS6 CFAP61 CFL2 CHCHD10 CHCHD3 CHKA CHPT1 CHRM2 CHTOP CKM CKMT2 CLASP1 CLCN3 CLIC4 CLIC5 CLIP1 CLUH CMYA5 CNKSR3 CNN1 CNN2 CNNM4 COBL COG5 COL21A1 COL23A1 COL4A5 COMMD1 COMT COQ10A COQ8A COQ9 CORO6 COX4I1 COX6A2 CPEB3 CPEB4 CPED1 CPNE5 CPVL CRADD CREB5 CRLS1 CRPPA CRYAB CS CSDC2 CSRP3 CTIF CTNNA3 CTNND2 CUX1 CYB5R1 CYC1 CYFIP2 CYP2J2 CYRIB DAB1 DAPK2 DAPK3 DCBLD2 DCUN1D2 DENND1B DENND5B DES DGKD DGKG DGLUCY DHRSX DHX32 DIAPH1 DIXDC1 DLG1 DLG2 DMD DMPK DNAJB2 DNAJB6 DNAJC11 DOCK3 DOK7 DPF3 DPP7 DPY19L2 DPY19L4 DSP DST DSTN DTNA DTWD2 DYNC1I1 DYNC2I2 DYSF ECPAS ECSIT EEF1A2 EEF1D EFNA5 EGF EGLN3 EIF2AK3 EIF3K EIF4E2 EIF5B ELF1 ELL2 ENAH ENO3 ENTPD6 ENTREP1 EPB41 EPB41L4B EPM2A EPS15L1 ERBB4 ERO1B ESRRA ESRRB ESRRG ETFDH EXOC6B EXOG EYA1 EYA3 EYA4 FABP3 FADS3 FAM13B FAM177A1 FASTKD1 FBN2 FBXL22 FBXO21 FBXO32 FBXO40 FBXW7 FGF12 FHIP1A FHIT FHL1 FHL2 FHOD1 FHOD3 FILIP1 FLNA FLNB FLNC FN3K FNIP2 FOCAD FRMD5 FRMPD4 FRY FSD2 FSTL3 FXR1 FYB2 GAB1 GAB3 GABARAPL1 GABRB1 GABRE GALNT16 GALNT17 GAPDH GAREM1 GARNL3 GAS2 GATA4 GATA6 GBA2 GBE1 GBF1 GCLC GCNT2 GEM GGT7 GLDN GMPR GNG7 GOLGA4 GOLGA8B GOT1 GOT2 GPAT3 GPC1 GPD1L GPSM1 GRAMD1B GREB1L GRIP1 GRIP2 GTF2IRD1 GTF3C1 GYS1 HACD1 HACL2 HADH HAND2 HDAC5 HDAC9 HECW2 HIVEP3 HOMER1 HOOK2 HPR HRC HRH2 HS6ST3 HSDL2 HSF1 HSPB1 HSPB3 HSPB7 HSPB8 ICA1 IDH2 IFRD1 IGF1R IGF2BP2 IGSF9B IL1RAPL1 IMMT INPP4B INPP5J INSR IP6K3 IPO7 IQCJ-SCHIP1 ITGA7 ITGAV ITPRID2 JAK2 JAZF1 JPH1 JPH2 KANK1 KAT6B KBTBD12 KCND3 KCNH2 KCNIP2 KCNQ1 KIAA0232 KIAA1958 KIF1B KIF1C KIF21A KIF26B KIFC3 KLHL18 KLHL24 KLHL3 KLHL31 KLHL7 KRABD3 KTN1 LAPTM4B LARGE1 LARP1 LARP4 LDB3 LGALS8 LIMCH1 LIMS2 LIN9 LMO7 LMOD2 LMOD3 LMTK2 LNPEP LONP1 LPIN1 LPL LRRC2 LRRC39 LRRC49 LRRFIP1 LRRFIP2 LRSAM1 MACF1 MACROD1 MACROD2 MAFK MAGI1 MAOB MAP3K20 MAP4 MAP4K3 MAPK4 MAPKAPK2 MAPRE2 MAPT MARK3 MAST2 MAST4 MB MCRIP2 MDH1 MEF2A MEIS1 MEIS2 METAP1 MFN2 MFSD11 MGAT4C MGST3 MICAL3 MITF MLF1 MLIP MMP23B MORF4L1 MPC1 MPP3 MRAS MROH1 MRPL15 MRPS25 MRRF MSI2 MSRB3 MTFR1L MTR MTUS2 MXRA7 MYBPC3 MYH14 MYH6 MYH7 MYH7B MYH9 MYL12A MYL2 MYL3 MYL6 MYL7 MYL9 MYLK3 MYO18A MYO18B MYOCD MYOM1 MYOM2 MYOM3 MYOZ2 MYPN N4BP2L2 NAA40 NALCN NBEA NCAM1 NCEH1 NCKAP5 NDRG3 NDRG4 NDUFA10 NDUFS1 NDUFS4 NDUFS7 NDUFS8 NEBL NEDD4L NEK10 NEK7 NEXN NFYC NHLRC2 NIBAN1 NIPSNAP2 NLGN1 NMRK2 NNT NOL3 NPAS2 NPTN NR6A1 NRAP NRF1 NRG2 NTN1 NUAK1 OBSCN OBSL1 OGDH OPA3 OPLAH OXCT1 P3H3 P4HA1 PACRG PACSIN3 PALLD PALM2AKAP2 PAM PARP1 PATJ PCBP4 PCDH7 PCDH9 PCGF5 PCLO PCNT PCNX4 PCYT1A PDE1C PDE3A PDE4DIP PDE7A PDLIM1 PDLIM3 PDLIM5 PDZRN3 PEBP4 PERM1 PEX14 PFKFB2 PFKM PFKP PGM1 PHACTR1 PHC2 PHKA2 PHLDB2 PIP5K1A PIP5K1B PKIA PKP2 PLA2G15 PLA2G4C PLCL1 PLCL2 PLCXD3 PLEKHA1 PLEKHA5 PLEKHM3 PLEKHO1 PLIN4 PLIN5 PLN PLPP7 PLXNA4 POPDC2 PPARA PPARGC1A PPARGC1B PPFIA4 PPFIBP1 PPIP5K2 PPM1K PPM1L PPP1R12B PPP1R13B PPP1R13L PPP1R14C PPP1R1C PPP1R3A PPP1R9A PPP2CB PPP2R3A PPP2R3B PPP2R5A PPTC7 PRDM16 PREPL PRKAA2 PRKAG2 PRKAR1A PRKN PROX1 PSD3 PSME4 PTDSS1 PTP4A3 PTPA PTPDC1 PTPN11 PTPN14 PTPN3 PTPN4 PTPRE PXDNL PXYLP1 PYGB QKI R3HDM2 RAB21 RABGAP1L RAD52 RAF1 RALGPS1 RALYL RAMP1 RANBP10 RAP1GAP2 RARB RASGRP3 RBFOX1 RBM20 RBM24 RBM28 RBPMS RBPMS2 RCAN2 RCOR3 RDH13 REEP1 RETREG1 RGL1 RGS3 RGS6 RHOQ RHOT2 RICTOR RILPL1 RNF115 RNF146 RNF150 RNF207 ROGDI ROR1 RPL3L RPS6KL1 RRAS2 RRP12 RUBCN RYR2 SAMD12 SAMD4A SAMTOR SBK1 SCN5A SDC4 SDHA SDHB SELENOW SEMA3C SEMA5A SESN1 SFXN4 SFXN5 SGCA SGCD SGCG SH3BGR SH3D19 SH3RF2 SHROOM3 SLC12A7 SLC16A1 SLC16A7 SLC1A3 SLC20A2 SLC22A5 SLC25A12 SLC25A3 SLC25A36 SLC25A4 SLC27A1 SLC27A6 SLC29A2 SLC2A4 SLC38A1 SLC38A7 SLC39A14 SLC41A1 SLC4A3 SLC5A1 SLC6A8 SLC7A2 SLC7A6 SLC8A1 SLC9D1 SLMAP SMARCD3 SMG5 SMIM8 SMPX SMYD1 SMYD2 SNRPN SNTA1 SORBS1 SORBS2 SORT1 SOS2 SOX6 SPEG SPHKAP SPIRE1 SPOP SPPL2A SPTB SRGAP3 SRL SRPK3 SSH1 ST3GAL1 ST3GAL6 ST7 STAM STARD7 STAU2 STK17A STK33 STK38L STRBP STRN STRN3 SUCLG1 SVIL SYNDIG1 SYNJ2 SYNM SYNPO SYNPO2 SYNPO2L TACC2 TANC1 TBC1D4 TBC1D8 TCAP TEAD1 TEAD3 TECRL TENM2 TENT5A TFEB TGM2 THEM4 THRB THSD4 TIAM2 TMEM116 TMEM117 TMEM131L TMEM164 TMEM178B TMEM182 TMEM38A TMEM38B TMEM65 TMEM71 TMOD1 TNFRSF12A TNIK TNNC1 TNNI3 TNNT1 TNNT2 TNRC6A TOB2 TOM1L2 TPD52L1 TPM1 TPM2 TRAK2 TRDN TRIM54 TRIM55 TRIM63 TRPM4 TRPM7 TSPAN32 TSPAN9 TTBK2 TTN TTYH2 TUSC3 TXLNB TXNRD1 TYW1 UBAC1 UBAC2 UBE2D2 UBE2G1 UBE2H UBE2O UBE2R2 UNC45B UQCC2 UQCRC1 UQCRH USO1 USP13 USP15 USP2 USP28 USP31 VCL VDAC3 VIPR2 VLDLR VPS13A VPS13D VPS45 VPS9D1 VWA8 VWC2 WBP4 WDPCP WDR6 WIPI1 WNK2 XIRP1 XIRP2 XPO4 XPR1 YAF2 ZBTB43 ZDHHC14 ZFPM2 ZHX2 ZNF106 ZNF146 ZNF41 ZNF462 ZNF529 ZNF586 ZNF680 ZNF76 ZNF827 ZNF91 ZNRF1 ZNRF3 ZYG11B

Column: mmc4.xlsx-all_markers-Unnamed_5
Caption: The marker genes that were used to define the cell types are listed in **Data S3**  Data S3. The marker genes that were used to define the cell types in deconvolution analysis
Genes (350): A2M ABCB1 ABLIM3 ABR ADAM10 ADAM15 ADAMTS9 ADARB1 ADCY4 ADD1 ADGRF5 ADGRL4 ADIPOR2 AFAP1L1 AFDN AFF1 AHNAK AIF1L AKT3 ANO2 ANXA3 APBB2 APOL3 APP AQP1 ARAP3 ARGLU1 ARHGAP29 ARHGAP31 ARHGEF15 ARL15 ASAP1 ASAP2 AUTS2 BCL2L1 BICD1 BMPR2 BTNL9 C1orf21 CA8 CADPS2 CALCOCO2 CAPN2 CARD8 CAV1 CCDC68 CCDC85A CCND3 CCNY CD34 CD36 CD58 CD9 CDC37 CDC42BPA CDC42BPB CDH13 CDH5 CDK17 CDK6 CDR2 CERK CFLAR CLIC5 CMIP CMTM8 CNTNAP3B COBLL1 CPAMD8 CPNE8 CRIM1 CRIP2 CSGALNACT1 CTBP2 CTIF CTNNA1 CXCL12 CYFIP1 CYTH1 CYYR1 DAB2IP DENND3 DIPK2B DNM2 DOCK1 DOCK4 DOCK6 DOCK9 DYNC2I1 DYSF EBF3 EEPD1 EGFL7 ELF2 ELK3 ELMO1 EMCN EML1 ENG EPAS1 EPB41L2 EPB41L4A EPHB4 ERG ESAM ESYT2 ETS1 EVA1C EXT1 F8 FAM219A FBXL7 FCHSD2 FGD4 FGD5 FLI1 FLNB FLT1 FNBP1L FOXN3 FRMD4A FRYL GALNT18 GARRE1 GATA2 GFOD1 GNAQ GNB1 GRB10 GSE1 HDAC7 HECW2 HEG1 HERC1 HIF3A HIP1 HIPK2 HLA-B HLA-E HMCN1 HPCAL1 HSPA12B HSPG2 ICA1 ID1 IGFBP4 IRAK3 ITGA1 ITGA6 ITGA9 ITPKB ITPR2 JAG2 KALRN KANK3 KAT6A KIAA1217 KIAA1671 KLF12 KLF2 KLF7 KLHL5 LAMA5 LDB2 LDLRAD4 LIMCH1 LIMS2 LNX1 LRMDA MACF1 MAGI1 MAP3K6 MCC MCF2L MECOM MED13L MEF2A MEF2C MGLL MTSS1 MYO15B MYO1C MYO1E NAV1 NAV2 NCALD NCOA3 NECTIN2 NEDD9 NEURL1B NHERF2 NKTR NLRC5 NLRP1 NOSTRIN NOTCH1 NOTCH4 NRP1 NUAK1 NUMB NXN OSMR PALM PALMD PARP14 PARVB PDE2A PDGFB PEAK1 PECAM1 PHACTR2 PHLPP1 PICALM PIEZO1 PIK3C2A PIP5K1C PITPNC1 PITPNM2 PKN3 PKP4 PLCB1 PLCG1 PLEKHG1 PLPP1 PLXDC2 PLXNA2 PLXND1 PODXL PPARG PPFIBP1 PPP1R13B PPP1R16B PPP3CA PPP3CC PREX1 PREX2 PRKCE PRKCH PRKD1 PTK2 PTP4A3 PTPN12 PTPRB PTPRG PTPRM PXDN PXN RALGAPA2 RAMP3 RAPGEF1 RAPGEF2 RAPGEF3 RAPGEF5 RASAL2 RASGRF2 RBM17 RBMS2 RFTN1 RGCC RIN2 RIN3 RNF115 RNF144B RNF213 ROBO4 RPS6KA2 RUNX1T1 SASH1 SBF2 SEC14L1 SH2D3C SH3RF3 SHANK3 SHE SHROOM4 SLC25A29 SLC44A2 SLC6A6 SLC9C1 SLCO4A1 SMAD6 SMARCA2 SMTN SNTG2 SORBS1 SORBS3 SP100 SPAAR SPAG9 SPARCL1 SPNS2 SPTAN1 SPTBN1 SRGAP2 ST6GALNAC3 ST8SIA6 STK10 STOX2 SULF2 SUN1 SYNE1 SYNE2 TACC1 TAMALIN TANC1 TBC1D22A TBCD TCF4 TCF7L1 TECPR1 TEK TIE1 TIMP3 TINAGL1 TJP1 TMEM184B TMEM44 TMSB10 TMTC1 TMTC2 TPO TPST2 TPTEP2-CSNK1E TRIO TSHZ2 TSPAN14 TSPAN18 TSPAN9 TTC28 UACA UNC13B USHBP1 UTRN UVRAG VGLL4 VTI1A VWF WARS1 WASF2 WNK1 WSB1 WWC2 WWTR1 XAF1 ZBTB16 ZBTB46 ZMIZ1 ZNF160 ZNF366 ZSWIM6

Column: mmc4.xlsx-all_markers-Unnamed_6
Caption: The marker genes that were used to define the cell types are listed in **Data S3**  Data S3. The marker genes that were used to define the cell types in deconvolution analysis
Genes (404): ABCB1 ABCC1 ABCG1 ABLIM3 ABR ACTN1 ADAM15 ADAMTS1 ADAMTS9 ADCY4 ADD1 ADGRF5 ADGRL4 AFAP1 AFAP1L1 AFDN AFF1 AHNAK ALS2CL ANKRD11 ANO2 ANXA2 AP3B1 APBB2 APP ARAP3 ARB2A ARGLU1 ARHGAP26 ARHGAP29 ARHGAP31 ARHGEF15 ARHGEF3 ARID4B ARRB1 ASAP1 ATP8B1 ATRX BCL2L1 BCR BDP1 BICD1 BLTP1 BMPR2 BPTF CA8 CADPS2 CALCRL CAPN2 CARD8 CCDC200 CCDC85A CCM2L CCND3 CCNY CDC37 CDC42BPB CDH23 CDK17 CEP112 CFLAR CLIC5 CMIP CMTM8 CNTNAP3B COBLL1 CRIM1 CRIP2 CTIF CTNNB1 CYFIP1 CYTH1 CYYR1 DAB2IP DDX5 DIPK2B DISC1 DNAJC1 DNM2 DNM3 DOCK1 DOCK4 DOCK6 DOCK9 DYNC2I1 DYSF EBF3 ECE1 EGFL7 EHBP1L1 EHMT1 EIF4G3 ELF2 ELK3 ELMO1 EMCN EML1 ENG ENTPD1 EPAS1 EPB41L2 EPB41L4A EPHB4 ERG ERICH1 ESYT2 ETV6 EVA1C F8 FAM120B FCHSD2 FGD5 FLI1 FLNB FLOT1 FLT1 FNBP1L FOXN3 FOXP1 FRMD4B FRYL FZD4 GABBR1 GAK GALNT18 GARRE1 GATAD2A GFOD1 GMDS GNAI2 GNAQ GNB1 GRB10 GSE1 HDAC7 HEG1 HERC2 HIF3A HIP1 HLA-B HLA-E HNRNPH1 HPCAL1 HSD17B12 HSPA12B HSPG2 HYAL2 ICA1 ID1 IGFBP4 IGFBP5 IKBKB IL6ST INSR IP6K2 IRAK3 ITGA5 ITGA6 ITGA9 ITPKB ITPR1 ITPR2 ITPR3 KALRN KANK3 KAT6A KIAA1671 KIF13A KLC1 KLF12 KLF7 LAMA5 LDB2 LDLRAD4 LHX6 LIFR LIMA1 LIMS2 LRMDA LRP5 LRRFIP1 LUZP1 LYST MACF1 MAPK11 MBNL2 MCF2L MECOM MED13L MEF2A MEF2C MGAT4A MGLL MGMT MLPH MMRN2 MRTFB MT-ND1 MT-ND4L MT-ND5 MTSS1 MYH9 MYO15B MYO1C MYO1E MYRIP NAIP NALF1 NAV2 NCOA3 NDRG1 NECTIN2 NEDD9 NEURL1B NFAT5 NHERF2 NKTR NLRC5 NLRP1 NOS3 NOSTRIN NOTCH1 NOTCH4 NPDC1 NR2F2 NR3C2 NUAK1 NUMB NXN OSBPL5 OSMR PALD1 PALM PALMD PARP14 PARVB PCED1B PDE10A PDE2A PDE7B PEAK1 PECAM1 PGM5 PHACTR4 PHIP PHLPP1 PICALM PIEZO1 PIK3C2A PIK3C2B PIP5K1C PITPNC1 PITPNM2 PKP4 PLCB1 PLCB4 PLCG1 PLEC PLEKHG1 PLPP1 PLXDC2 PLXND1 PODXL PPM1F PPP1R13B PPP1R16B PPP3CA PREX2 PRKCH PRRC2C PRSS23 PTK2 PTPN12 PTPN5 PTPRB PTPRE PTPRG PTPRM PXN RAB1A RAI14 RALGAPA2 RAMP3 RAPGEF1 RAPGEF3 RAPGEF5 RAPH1 RASAL2 RASGRF2 RASIP1 RBM17 RBM6 RBMS2 RESF1 RFTN1 RGS12 RHOJ RIN2 RIN3 RNF115 RNF213 ROBO4 RPH3AL RPS6KA2 RRBP1 RSRP1 RUNX1T1 SASH1 SCAPER SEC14L1 SEMA6A SETX SFMBT2 SH2D3C SH3BP2 SH3RF3 SHANK3 SHE SHROOM4 SIGIRR SIPA1L3 SLC25A29 SLC44A2 SLCO2A1 SNED1 SNTG2 SP100 SPAG9 SPG7 SPIDR SPNS2 SPTAN1 SPTBN1 SRGAP2 SRPK2 ST6GAL1 ST6GALNAC3 ST8SIA6 STARD9 STAT3 STOX2 STX8 STXBP1 SULF2 SUN1 SYNE1 SYNE2 TACC1 TANC1 TAPBP TBC1D22A TBC1D9B TBCD TCF25 TCF7L1 TECPR1 TEK TGFBR2 TGFBR3 TGM2 THSD7A TIE1 TIMP3 TINAGL1 TMEM273 TMEM44 TMTC1 TMTC2 TNFRSF1B TNS2 TNXB TPO TPST2 TPTEP2-CSNK1E TRIO TRIOBP TSC2 TSHZ2 TSPAN14 TSPAN18 TSPAN9 TTC28 UNC13B UTRN UVRAG VEGFC VGLL4 VPS13C VTI1A VWF WARS1 WWTR1 XAF1 XRN1 ZBTB46 ZBTB7C ZMIZ1 ZMIZ2 ZNF160 ZNF385D ZNF423 ZNF521 ZNF83 ZSWIM6

Column: mmc4.xlsx-all_markers-Unnamed_7
Caption: The marker genes that were used to define the cell types are listed in **Data S3**  Data S3. The marker genes that were used to define the cell types in deconvolution analysis
Genes (340): A2M ABCB1 ABCC1 ABCC4 ABR ACACB ACTN4 ADAM10 ADAM15 ADARB1 ADCY4 ADD1 ADGRF5 ADGRL4 ADIPOR2 AFDN AHNAK AKT3 ALPL ALS2CL ANKRD12 ANO2 AOPEP APBB2 APOL3 APP ARAP3 ARGLU1 ARHGAP26 ARHGAP29 ARHGAP31 ARHGEF15 ARHGEF2 ARL15 ASAP1 ASAP2 ATP1A1 ATP2A3 ATP8B1 BAZ2B BCAM BCL2L1 BCR BMPR2 BTNL9 CADPS2 CAMK1D CCDC68 CCDC85A CCDC88A CCM2L CCND3 CCNY CD34 CD58 CDC37 CDC42BPA CDH13 CDH5 CDK17 CDK19 CDR2 CFH CFLAR CIMAP1B CLMN CMIP CMTM8 CNTNAP3B COBLL1 CPAMD8 CPNE8 CRIM1 CRIP2 CRYBG3 CSGALNACT1 CTBP2 CTNNB1 CTTNBP2NL CXCL12 CYFIP1 CYTH3 CYYR1 DAB2IP DACH1 DENND3 DHRS3 DIAPH2 DICER1 DIPK1B DLL4 DOCK1 DOCK4 DOCK6 DOCK9 EBF3 EEPD1 EFNB2 EGFL7 ELK3 ELMO1 EMCN EML1 ENG ENTPD1 EPAS1 EPHA4 ERC1 ERG ERICH1 ESAM EVA1C F8 FAM174B FBLN2 FBXL7 FCHSD2 FGD4 FGD5 FLI1 FLNB FLOT1 FLT1 FNBP1L FOXN3 FRMD4A FRYL FUT8 GALNT18 GARRE1 GATA2 GFOD1 GJA5 GMDS GNAI2 GNAQ GNB1 GRB10 GSE1 HDAC7 HEG1 HERC1 HERC2 HES4 HIF3A HIP1 HIP1R HIPK2 HLA-B HLA-E HPCAL1 HSD17B12 HSPA12B ID1 IGFBP4 IKBKB INPP5D ITGA1 ITGA5 ITGA6 ITGA9 ITPR3 ITSN2 JAG1 JAG2 KIAA1217 KIAA1549 KIAA1671 KLF3 LAMA5 LDB2 LDLRAD4 LIFR LIMA1 LIMCH1 LIMS2 LNX1 LRCH1 LRMDA LRRFIP1 LTBP4 MAGI1 MAGI3 MAML3 MAP2 MAP3K6 MAPK14 MAST4 MCC MCF2L MCTP1 MECOM MET MGLL MRTFB MTSS1 MYO1C MYO1E NCOA3 NEBL NEDD9 NHERF2 NKTR NLRP1 NOD1 NOTCH1 NOTCH4 NPDC1 NPIPB5 NUAK1 NXN OSMR PALM PALMD PARP14 PARVB PCNX1 PCSK5 PDE10A PDE4D PDGFB PDZD2 PECAM1 PICALM PIEZO1 PIK3C2A PIK3C2B PIP5K1C PITPNC1 PKN3 PLCB1 PLCB4 PLCG1 PLCG2 PLEKHG1 PLPP1 PLXDC2 PLXNA2 PLXND1 PODXL PPP1R13B PPP1R16B PPP3CA PRDM16 PREX1 PREX2 PRICKLE2 PRKCH PRKX PTK2 PTPN12 PTPN14 PTPRB PTPRE PTPRG PTPRM RALGAPA2 RAPGEF1 RAPGEF2 RAPGEF3 RAPGEF5 RASGRF2 RBM17 RBMS2 RDX RFTN1 RGS3 RIN2 RNF144B RNF213 RPS6KA2 RUNX1T1 SASH1 SEC14L1 SEMA3G SH2D3C SH3BP2 SHANK3 SHE SHROOM4 SIDT1 SLC25A29 SLC44A2 SLCO4A1 SMAD6 SMAD7 SNTG2 SNX9 SOS1 SOX13 SP100 SPAG9 SPTAN1 ST6GALNAC3 ST8SIA6 STK10 SULF2 SYNE1 SYNE2 SYNJ2 SYNPO TACC1 TAMALIN TANC1 TCF4 TCF7L1 TCF7L2 TECPR1 TEK THSD7A TIE1 TIMP3 TJP1 TMOD3 TMSB10 TMTC1 TNFRSF1B TPTEP2-CSNK1E TSPAN14 TSPAN9 TTC28 UACA ULK4 UNC5B USHBP1 UTRN VEGFA VEGFC VOPP1 VWF WARS1 WNK1 WNT2B WSB1 WWTR1 XAF1 ZBTB46 ZFP36L2 ZMIZ2 ZSWIM6

Column: mmc4.xlsx-all_markers-Unnamed_8
Caption: The marker genes that were used to define the cell types are listed in **Data S3**  Data S3. The marker genes that were used to define the cell types in deconvolution analysis
Genes (305): ABCA1 ABCC1 ABR ACAP2 ADAMTS2 ADAP2 ADCY7 AGFG1 AGPAT3 AHNAK ALOX5 ANKRD11 ANKRD12 ANKRD13D ANKS1A AOAH AP1B1 AP2A2 AP3B1 APBB1IP ARAP1 ARHGAP15 ARHGAP18 ARHGAP22 ARHGAP24 ARHGAP30 ARHGAP45 ARHGEF1 ARHGEF10L ARID3A ARRB1 ARRB2 ATG7 ATM ATP8B4 ATRN BACH1 BLVRB BMP2K BOD1L1 C1QB CAB39 CAMK1D CAPZB CCDC141 CCDC88A CCDC91 CD163 CD163L1 CELF2 CEP170 CHST11 CHST15 CLCN7 CMIP CMKLR1 COLEC12 COLGALT1 COMMD10 CPM CPQ CSF1R CSF2RA CSGALNACT1 CTSB CYBA CYFIP1 CYRIB CYTH1 CYTH4 DAAM2 DAPK1 DENND1A DENND4B DIP2B DISC1 DMXL2 DNAAF9 DNAJC5 DNM1 DNM2 DNMT3A DOCK2 DOCK8 DPYD EDA EHBP1L1 EIF4G3 ELMO1 EPS15 ERICH1 ETV6 F13A1 FCGR2A FCGRT FCHO2 FCHSD2 FGD2 FGD4 FKBP5 FLI1 FMN1 FMNL2 FNBP1 FOXN3 FOXP1 FRMD4A FRMD4B FYB1 GAA GAB2 GAK GAS7 GNAQ GRB2 GRK2 HCK HCLS1 HNMT IGSF21 IKBKB IL10RA IL17RA IL18 INPP5D IQGAP1 IQGAP2 IRAK3 ITGAM ITPR2 ITSN1 ITSN2 JAK2 JARID2 KCNAB2 KCNE1 KCNQ1 LDLRAD4 LILRB5 LIMD1 LRMDA LRP1 LRRFIP1 LRRK1 LYST LYVE1 MACROH2A1 MAF MAML3 MAN1A1 MANBA MAPK14 MCTP1 MEF2C MERTK MGAT5 MKNK1 MLXIP MOB3A MRC1 MS4A6A MSR1 MT-ATP6 MT-CO1 MT-CO2 MT-CO3 MT-ND4L MT-ND5 MTSS1 MYO15B MYO1F MYO5A MYO7A MYO9B NAIP NAV2 NCF4 NCKAP1L NCOR2 NEK6 NEURL2 NISCH NLRP1 NRP1 P2RY14 PARP14 PBRM1 PDGFC PDXK PFKFB3 PHIP PIK3AP1 PIK3R5 PLCL2 PLEC PLTP PLXDC2 PLXND1 PMP22 POU2F2 PREX1 PRKAG2 PRMT2 PRPF38B PRR14L PRRC2C PTPN18 PTPRE PTPRJ RAB31 RASSF4 RB1 RBM47 RBPJ RCN3 RCSD1 RESF1 RGL1 RHBDF2 RIN2 RIN3 RNF130 RNF135 RNF149 RNF213 ROCK1 RPS6KA2 RREB1 RUNX1 RXRA SAT1 SETX SFMBT2 SH2B3 SH3BGRL SH3BP2 SH3RF3 SH3TC1 SIGLEC1 SLA SLC11A1 SLC12A7 SLC1A3 SLC25A24 SLC2A9 SLC38A10 SLC43A2 SLC9A9 SLCO2B1 SMAP2 SNX29 SNX6 SP100 SPI1 SPIDR SPRED1 SRGAP2 SRGAP2B SSH2 ST6GAL1 STAB1 STARD13 STK10 SUMF1 SYK TAOK3 TBC1D14 TBC1D16 TBC1D22A TBC1D5 TBXAS1 TCF25 TCIRG1 TET3 TGFBI THBS1 THEMIS2 TIMM23B TNFAIP2 TNFRSF14 TNFRSF1B TNRC18 TNS3 TPCN1 TRPM2 TRPS1 TTYH3 TYMP UBE2E2 USP15 USP4 VAV1 VAV3 VOPP1 VPS13C VSIG4 WDFY2 WDFY3 WDR26 WLS WWP1 ZEB2 ZFP36L1 ZFP36L2 ZSWIM6

Column: mmc4.xlsx-all_markers-Unnamed_9
Caption: The marker genes that were used to define the cell types are listed in **Data S3**  Data S3. The marker genes that were used to define the cell types in deconvolution analysis
Genes (470): A2M ABHD2 ABR ABTB1 ACTA2 ACTB ACTG1 ACTN1 ACTN4 ADAMTS10 ADAP2 ADCY3 ADCY5 ADCY6 ADCY9 ADGRA2 ADIRF ADNP AFF3 AKAP6 ANKRD29 ANO1 ANO6 ANTXR1 ANXA6 AOPEP APBB2 ARHGAP10 ARHGAP17 ARHGAP42 ARHGAP6 ARHGEF10L ARHGEF17 ARHGEF2 ARHGEF7 ARID5B ARMCX4 ASAP2 ASB2 ATP10A ATP1A2 ATP2A2 ATP2B4 ATP8B1 ATXN1 ATXN7L1 AUTS2 AXL BACH1 BBX BCAM BCAS3 BCL9L BGN BLTP1 BMP1 BMPR1A BTBD9 C1QTNF1 CABIN1 CACNA1A CACNA1C CACNA1H CACNB2 CALD1 CAMK1D CAMK2G CAMTA1 CAP2 CARMIL1 CASQ2 CCDC107 CCDC3 CDC14B CDH11 CDH6 CDK18 CDKAL1 CELF1 CIRBP CLASP2 CLMN CLTCL1 CNNM2 COBLL1 COL18A1 COL27A1 COL4A1 COL4A2 COL4A5 COL6A1 COL6A2 COMMD1 CPE CPED1 CRIM1 CRTC3 CSDC2 CSNK1A1 CSPG4 CSRNP3 CSRP1 CTDSPL CTNNA3 CUEDC1 CYTH3 DAAM2 DAB1 DAPK3 DENND2B DGKB DGKD DGKG DGKH DIAPH2 DIPK1A DLC1 DLGAP4 DMPK DOCK10 DOCK3 DOCK8 DSTN DTNA DTX3 EBF1 EBF2 EDNRA EEA1 EFHD1 EGFLAM EHBP1L1 ELN ENAH ENTPD1 EPHA3 EPS8 ESAM ETV6 EVI5 EXD3 FAM13A FAM168A FAM193B FARP1 FAT1 FCHSD2 FER FERMT2 FGF1 FILIP1 FILIP1L FLNA FN1 FNBP1 FOXP1 FRK FRMD4A FRY GALNT2 GBA2 GJC1 GLS GMDS GPC6 GPR20 GPRC5C GRAMD2B GRIP2 GUCY1A1 GUCY1A2 GUCY1B1 HECTD4 HES4 HIP1 HIPK2 IGFBP5 IGFBP7 IL1RAPL1 ILK INF2 INPP4B INPP5A IQCJ-SCHIP1 IRAG1 ISYNA1 ITGA1 ITGA3 ITGA7 ITGA8 ITIH5 ITPR1 JAG1 JPH2 KALRN KANK2 KCNAB1 KCNMA1 KIAA0232 KIAA1217 KIAA1671 KIF13A KIRREL1 KLC1 KLF12 KLF7 KLHL23 L3MBTL4 LAMA3 LAMA5 LASP1 LBH LCLAT1 LGR6 LHFPL6 LIMA1 LMNA LMOD1 LPP LRCH1 LTBP1 MACF1 MAML3 MAP1B MAP2 MAP3K20 MAP3K5 MAP4K4 MAPRE2 MARK1 MBNL1 MCAM MCU MED13L MEF2C MEF2D MEIS2 MEOX2 MFGE8 MICAL1 MICAL2 MICAL3 MICU3 MOB1B MOB2 MPPED2 MPRIP MRTFB MSRB3 MTCL2 MYH11 MYH9 MYL6 MYL9 MYLK MYO1C MYO1D MYO1E MYO9B MYOCD MYOF MYOM1 NACC2 NAV2 NBEAL1 NCALD NCK2 NCOA2 NDFIP1 NDRG2 NES NEURL1B NFASC NFATC4 NFIB NHS NIBAN1 NOTCH3 NR2F2 NRP1 NTN4 NTRK3 NUDT4 NXN OAZ2 OSBP2 OSBPL1A PACSIN2 PARD3B PCED1B PCGF5 PDE1A PDE3A PDGFRB PDIA5 PDLIM3 PDLIM7 PEAR1 PELI2 PGGHG PGM5 PHC3 PHLDB2 PHLPP1 PICALM PIP4K2A PIP5K1B PKD2 PLA2G5 PLCB4 PLCE1 PLCL1 PLEKHG2 PLEKHG3 PLS3 PLXNA2 PLXNB1 POGZ PPIP5K2 PPM1L PPP1R12A PPP1R12B PPP1R12C PPP2R5A PPP2R5E PRDM16 PRICKLE1 PRKG1 PTBP2 PTEN PTH1R PTK2 PTP4A3 PTPN9 PTPRG PTPRK RABGAP1 RAD51B RAPGEF2 RAPGEF5 RASAL2 RASGRP2 RASSF3 RASSF4 RBFOX2 RBPMS RBPMS2 RCAN2 RCSD1 REEP1 RERG RFX2 RGS6 RNF150 RNF152 RNF180 RNF216 ROCK1 ROCK2 RSU1 RUSC2 SACS SCN3A SDK1 SEMA5B SETBP1 SGMS1 SH3BGRL SH3RF3 SIK3 SLC20A2 SLC22A3 SLC38A11 SLC38A2 SLC39A11 SLC4A7 SLCO3A1 SLIT3 SLMAP SMARCD3 SMOC2 SMTN SMURF1 SMYD3 SNRK SNTB1 SORBS1 SORBS3 SORT1 SOX13 SOX5 SPARC SPARCL1 SPECC1 SPEG SPOP SPTB SRL SRSF10 STARD9 STAT5B STIM1 STK38L SUN1 SVIL SYNE1 SYNE2 SYNM SYNPO2 TAGLN TASOR2 TBC1D1 TBL1X TBX2 TCF7L1 TCF7L2 THOC2 TINAGL1 TJP1 TLE1 TLN1 TMEM108 TMEM131 TMEM131L TMEM165 TMEM184B TMEM51 TMEM74B TNRC18 TNS1 TOX2 TPM1 TPM2 TPM4 TPTEP2-CSNK1E TRAF5 TRAK1 TRAPPC9 TSC22D1 TTC7B TTLL7 UBA2 UBE2D2 UBE2E1 UBE2H UNC5C UTRN VCL VPS13D VSTM4 WDFY2 WDR1 WDR49 WTIP WWOX WWP2 XKR6 YAP1 YPEL2 ZBTB7C ZDHHC11B ZDHHC14 ZEB1 ZEB2 ZFHX3 ZNF385D ZNF423 ZNF438 ZNF704 ZYX

Column: mmc4.xlsx-all_markers-Unnamed_10
Caption: The marker genes that were used to define the cell types are listed in **Data S3**  Data S3. The marker genes that were used to define the cell types in deconvolution analysis
Genes (224): ADAM33 ADARB1 ADD3 ADGRB3 ADGRL3 ADK AFAP1L2 AGAP1 AHCTF1 AHNAK ALCAM ALK ANK2 ANK3 APCDD1 ARHGAP31 ARHGEF26 ARMCX4 ASAP2 ASTN2 BACH2 BCL2 BEST1 BICC1 C1orf21 CAB39L CADM1 CADM2 CD9 CDH19 CECR2 CHD7 CHL1 CLIC4 CLMN COBL COL16A1 COL18A1 COL21A1 COL28A1 COL5A1 COL5A3 COL9A3 CORO2B CTDSPL CTNNA1 DAAM2 DGKG DIP2B DIP2C DOCK5 DST EHBP1 ELMO1 ELN EPB41L2 ERBB3 FADS2 FADS3 FIGN FKBP5 FMNL2 FOXO1 FRMD4A FRMD5 FSTL3 FYN GALNT18 GALNT2 GAS7 GINS3 GLIS3 GNG2 GPC1 GPM6B GPR155 GRIK2 GRIK3 GSE1 GULP1 HIP1 HSPA12A IGSF11 IL1RAPL1 IL1RAPL2 INF2 INSC IQGAP2 ITGA1 ITGB4 ITGB8 ITIH5 ITPK1 ITPR3 JAKMIP2 KCNMB4 KIAA1217 KIAA1671 KIRREL3 KLHL29 LAMB1 LARGE1 LGI4 LMNA LMTK1 LPAR1 LRCH3 LTBP3 LTBP4 MAL MAP1B MAP4 MAP4K5 MATN2 MICALL2 MT-ATP6 MT-CO2 MT-CYB MT-ND2 MT-ND4L MYO1E MYO5A NCAM1 NCAM2 NDRG2 NEGR1 NEK6 NFIX NKAIN3 NLGN4X NOTCH1 NPIPB5 NRXN1 NRXN3 NTM OGFRL1 OPHN1 OTUD7B PARD3B PCSK2 PDE9A PHACTR4 PHLDB1 PHLPP1 PIK3R1 PLCB1 PLCE1 PLEKHG1 PMEPA1 PMP22 POLR2F PPP2R2B PRDM16 PRIMA1 PRKCA PRMT2 PTEN PTPN13 PTPRJ PTPRS PXDN QKI RALGPS2 RALYL RASA3 RASGEF1C RASSF4 RDX RETREG1 RFTN2 RNF130 SAMHD1 SAT1 SCN7A SCN9A SECISBP2L SEMA3B SEMA3C SEMA4B SH3BP2 SH3D19 SH3PXD2A SH3PXD2B SH3RF3 SHISA9 SIK3 SIPA1L2 SLC22A23 SLC35F1 SLC44A2 SLIT2 SORBS1 SORCS1 SORCS2 SOX10 SOX6 SPATA6 SREBF1 ST6GALNAC5 STARD13 STARD9 STOX2 TAFA5 TEAD1 TENM3 TGFBR2 TLN2 TMEM132B TMOD2 TNK2 TOB2 TRABD2B TSPAN11 TSPYL2 USP53 VIM WIPF1 WSB1 XKR4 ZCCHC24 ZEB2 ZMIZ1 ZNF536 ZSWIM6

Column: mmc4.xlsx-all_markers-Unnamed_11
Caption: The marker genes that were used to define the cell types are listed in **Data S3**  Data S3. The marker genes that were used to define the cell types in deconvolution analysis
Genes (439): ABCA10 ABCA6 ABCA9 ABCC1 ABHD12 ABR ACAP2 ADAMTS2 ADAP2 ADCY3 ADCY7 ADGRE5 AFF3 AGFG1 AGO4 AGPAT3 AHNAK AKAP10 ALMS1 ALOX5 ANKLE2 ANKRD11 ANKRD12 ANKRD36 ANKRD36C ANKRD44 AOAH AP2A2 AP3B1 APBB1IP APPL2 ARAP1 ARB2A ARHGAP15 ARHGAP18 ARHGAP22 ARHGAP24 ARHGAP25 ARHGAP45 ARHGEF1 ARID1A ARID3A ARID4A ARL6IP4 ARPC2 ARRB2 ATG7 ATM ATP8B4 ATP9B ATR ATRN ATRX BACH1 BAZ1A BAZ1B BCL2 BDP1 BICC1 BLVRB BMP2K BNC2 BOD1L1 BRD2 BRD4 C1R CAB39 CABIN1 CAMK1D CARD8 CCDC88A CCDC88B CCDC91 CCM2 CCND3 CD163 CD163L1 CDC42SE2 CDK12 CDK5RAP3 CELF2 CENPP CEP192 CEP350 CHD8 CHFR CHST11 CMIP CNST CNTRL COL15A1 COL4A3 COL4A4 COL6A3 COLEC12 COLGALT1 COP1 CPM CPQ CSF2RA CTBP1 CTSB CUL5 CWF19L2 CYBA CYRIB CYTH4 D2HGDH DAPK1 DAZAP1 DCLK1 DDX24 DENND1A DENND4A DICER1 DIDO1 DIS3L2 DISC1 DMXL2 DNAAF9 DNAJC5 DNM1 DNM2 DNMT3A DOCK10 DOCK11 DOCK2 DOCK8 DPYD DYNC2H1 EEF2K EHMT1 EIF3A ELMO1 EML4 EMSY EP300 EPS15 ERICH1 EVL EXOC3 F13A1 FARS2 FCGRT FKBP5 FLI1 FLYWCH1 FMN1 FMNL2 FNBP1 FOXN3 FRMD4B FUS FYB1 FYN GAB2 GABPB2 GAK GAS7 GATAD2A GCC2 GIT2 GLG1 GNAI2 GNAQ GNB1 GNG2 GNPTAB GOLGA3 GOLGB1 GOLM2 GPX3 GRB2 GRK2 GRK3 HCLS1 HDAC4 HELZ HNRNPA2B1 HNRNPH1 HNRNPR HTT IFI16 IGF2R IKBKB IKZF1 IL10RA IL16 IL6R INPP5D INVS IQGAP1 IQGAP2 IQSEC1 IRF3 ITPR2 ITSN1 JAK1 KAZN KCNAB2 KDM4B KLF13 KMT2A KMT2C LAMB1 LCP2 LDLRAD4 LHFPL2 LILRB5 LRP1 LSP1 LYST LYVE1 MAD1L1 MAMDC2 MAN2C1 MANBA MAP3K14 MAPK14 MARF1 MBP MCTP1 MED15 MERTK MKNK1 MLXIP MOB3A MPHOSPH8 MRC1 MRC2 MS4A6A MT-ATP6 MT-ATP8 MT-CO1 MT-CO2 MT-CO3 MT-CYB MT-ND1 MT-ND2 MT-ND3 MT-ND4 MT-ND4L MT-ND5 MT-ND6 MYCBP2 MYO1F MYO5A MYO9B NAIP NCOR2 NEK6 NFATC2IP NFATC3 NIPBL NLRP1 NPIPB5 NSRP1 NSUN6 NUMA1 OAF OXR1 PACS1 PACS2 PAN3 PARP14 PARP4 PARP8 PCNX1 PDCD6IP PDE3B PDS5A PDXK PELI2 PFKFB3 PGGHG PHF20 PHF3 PID1 PIEZO1 PIK3R5 PIP4K2A PKN2 PLEC PMP22 PNPLA7 POU2F2 PPFIA1 PPIG PPP1R10 PPP2R5E PPP3CA PREX1 PRKDC PRP4K PRPF38B PRRC2C PTPN18 PTPRJ RAB31 RASA2 RASA3 RASSF4 RB1 RBBP6 RBM25 RBM39 RBM47 RBPJ RCN3 RCOR1 RCSD1 RESF1 RGL1 RHBDF2 RIF1 RIN3 RNF130 RNF135 RNF149 RNF213 ROCK1 RRBP1 RSRC1 RUNX1 S100A4 SAT1 SCFD2 SCLT1 SECISBP2 SENP5 SERINC5 SF3B1 SFMBT2 SFSWAP SH2B3 SH3BGRL SH3BP2 SH3KBP1 SH3PXD2B SIGLEC1 SIN3B SIPA1L3 SLA SLC11A1 SLC25A13 SLC25A24 SLC38A10 SLC39A11 SLC4A7 SLC9A9 SLCO2B1 SMAP2 SMCHD1 SMG1 SMYD3 SNX9 SON SP100 SPEN SPG7 SPI1 SPIDR SPOCK1 SPRED1 SQSTM1 SREK1 SRGAP2 ST6GAL1 STAB1 STAT5B STIM1 STK10 STX8 SUGP2 SYK SYMPK TAF1D TANGO2 TANGO6 TAOK3 TBC1D14 TBC1D22A TBC1D2B TBC1D5 TBXAS1 TCF25 TCIRG1 TET2 TGFB1 TGFBI TIMP2 TLE5 TMC8 TMEM259 TNFAIP2 TNFRSF14 TNRC18 TNS3 TPCN1 TPR TRAPPC12 TRAPPC9 TRERF1 TRIM22 TRIP12 TRPM2 TRPS1 TSC22D3 TSHZ3 TTC17 TUT7 TXNIP TYMP UNK UPF2 USP3 USP33 UVSSA VAV3 VIT VOPP1 VPS13C VSIG4 WAC WDFY2 WDFY3 WDR70 WIPF1 WLS WWP2 XKR6 XPO6 ZEB2 ZFP36L1 ZFP36L2 ZMYND8 ZNF611 ZNF710 ZSWIM6

Column: mmc4.xlsx-all_markers-Unnamed_12
Caption: The marker genes that were used to define the cell types are listed in **Data S3**  Data S3. The marker genes that were used to define the cell types in deconvolution analysis
Genes (360): ABCA5 ABCC9 ADAMTS12 ADAMTS9 ADAMTSL3 ADCY3 ADCY5 ADCY6 ADD1 ADGRB3 ADGRF5 ADGRL3 AGAP1 AGAP2 AGT AKAP8L AKT3 ANKRD10 ANKS1A ANO1 APBB2 ARGLU1 ARHGAP10 ARHGAP15 ARHGAP17 ARHGAP26 ARHGAP29 ARHGAP42 ARHGAP6 ARHGEF12 ARHGEF17 ARHGEF7 ARMCX4 ASAP1 ASAP2 ASH1L ASXL1 ATP9B AUTS2 AXL BAZ2A BBX BCAS3 BCL2L1 BCL6 BLTP1 BMP1 BMP5 BTBD9 C1QTNF1 CACNA1C CACNA1H CACNA2D1 CACNA2D3 CALD1 CAPZB CBFA2T3 CCDC92 CD36 CD38 CDC42BPA CERS6 CHD9 CIRBP CLIP2 CLMN COBLL1 COL18A1 COL1A2 COL27A1 COL3A1 COL5A2 COL5A3 COL6A1 COL6A2 COX4I2 CPE CPM CPQ CRTC3 CYSLTR2 CYTH3 DAAM2 DAB1 DACH1 DCBLD1 DDR2 DDX17 DENND1A DENND2A DENND2B DENND3 DENND5A DGKD DIAPH2 DLC1 DOCK6 DPYSL2 DSCAML1 DTX3 EBF1 EBF2 EDA EDNRA EFHD1 EGFLAM ENOX1 ENPEP EPAS1 EPB41L1 EPB41L2 EPB41L4A EPHA3 EPN2 EPS8 ERC1 ERCC6L2 ETS1 EZR FERMT2 FGD4 FGF1 FIGN FILIP1L FLNA FLT1 FNBP1L FOXK1 FRMD3 FRY FYN GABBR1 GAS6 GGT5 GHR GJC1 GNB1 GPHN GPRIN3 GRK5 GUCY1A1 GUCY1A2 GUCY1B1 HES4 HIP1 HIPK2 IGF2R IGFBP5 IGFBP7 IMMP2L IMPA2 INPP4B IRAG1 ISYNA1 ITGA1 ITGA7 ITIH5 ITPR1 ITSN1 JAG1 JMJD1C KALRN KANK1 KCNAB1 KCNJ8 KIF16B KIRREL1 KLF12 KLHL23 KMT2A LAMA4 LENG8 LHFPL6 LIMA1 LIN7A LMOD1 LPP LUC7L3 LZTS1 MAML2 MAN1C1 MAP1B MAP2 MAP4K4 MAPK10 MARK1 MCAM MEF2C MEOX2 MFGE8 MGAT5 MKLN1 MLLT3 MNAT1 MOCS1 MPRIP MRTFB MTCL2 MUC3A MYH9 MYL9 MYO1B MYO1D NBEAL1 NCALD NCK2 NCOR2 NDRG2 NES NEURL1B NF1 NFASC NFATC4 NFIB NGF NHS NLGN1 NOTCH3 NR2F2 NRP1 OAF PACSIN2 PAG1 PAN3 PARD3 PARVA PBX1 PDE10A PDE1A PDE1C PDE7B PDE8A PDGFRB PDZD2 PEAR1 PELI2 PGGHG PGM5 PHLDB1 PI4KA PLA2G5 PLCB4 PLCE1 PLCL1 PLD1 PLEKHG3 PLOD1 PLXDC1 PLXND1 PMEPA1 PPARGC1B PPP1R12A PPP1R12C PRKG1 PRRX1 PSD3 PTEN PTH1R PTK2 PTPN12 PTPN13 PTPN9 PTPRA PTPRK RABGAP1 RABL6 RAD51B RAPGEF2 RAPGEF5 RAPH1 RASAL2 RB1 RBMS1 RBMS3 RBPMS RCAN2 RERG REV3L RGL3 RGS5 RHOJ RIPOR3 RNF152 RNF180 ROCK1 ROCK2 RSU1 RUFY3 SASH1 SEMA5A SEMA5B SENP6 SETBP1 SETD5 SGIP1 SH2D3C SH3KBP1 SH3RF1 SHPRH SLC12A2 SLC16A12 SLC39A11 SMG6 SMOC2 SMYD3 SNX29 SOBP SOX13 SOX5 SPARC SPARCL1 SPECC1 SPEN SPIDR SPRED1 SPRED2 STAG1 STEAP4 STK39 SYNPO2 TACC1 TBC1D1 TBX2 TCF4 TCF7L1 TESC TFPI THBS4 TIMP3 TJP1 TMEM135 TMEM165 TMTC1 TNKS TNRC18 TNS1 TNS2 TRAK1 TRERF1 TRPC4AP TXNIP UACA UBA2 UBE2E2 UGGT2 UNC5C UPB1 USP47 UTRN VPS13D WDFY2 WWOX ZBTB46 ZEB1 ZEB2 ZFAND3 ZFHX3 ZNF385D ZNF532 ZNF638
